Paper: PMC9441746
Source: Rummagene, which extracts columns of genes from supplementary tables. Genes are given as human symbols even where the study used another organism, and not in the table's order.

Column: DataSheet_2.docx-0-Real-time_PCR_Primers
Caption: Click here for additional data file
Genes (5): CD163, C1QB, CCL8, LILRB2, CD3G

Column: DataSheet_2.docx-1-id
Caption: Click here for additional data file
Genes (159): PLA2G4A, ITM2A, LGALS2, IRX3, PHACTR2, ITK, EOMES, CCRL2, GPR174, THEMIS, UBASH3A, RAB38, CXCL9, SIGLEC1, KLRC4, GNLY, ASCL2, GPR171, FASLG, GIMAP7, CD40LG, XCL1, S100A9, TMEM71, CP, LAG3, TTC16, DDX43, IDO1, SMIM43, CST7, ALDH1A1, PTGER2, CCL8, IL1R2, TC2N, PLAC8, SCML1, NME8, C1QB, MT1M, BEX5, KLRC3, SH2D1A, DUSP4, LIMD2, CD160, VPS37B, FCGR1A, MS4A4A, CXCL11, S100B, LCP2, GIMAP1, GZMH, BCL11B, NAP1L2, GIMAP6, CD163, PSTPIP2, DDX60, MARCO, PTPRN2, S100A8, IL15, B3GAT1, ANKRD22, CCL4, VAMP5, SLAMF7, GBP3, CPVL, ST6GALNAC1, GGTA1, GZMK, GBP1, CCL5, RAB37, IFI44L, LILRB5, GIMAP4, CHRDL1, KIF21A, MAL, CD8A, CRTAM, KCNJ2, PDCD1LG2, P2RY14, GBP2, RGS18, PRAM1, GATA3, GBP5, IFNG, MRC1, CXCL10, NKG7, AIF1, CD96, KLRB1, TNFSF10, CD247, ABCD2, CD3G, DTX1, LAT, KCNA3, FGFBP2, CCR5, SCN3A, CLEC2B, CD33, GZMB, CRY1, FGL2, C3AR1, GIMAP2, CTSW, TRAT1, GPR155, TLR8, PRF1, CD79A, VSIG4, CD22, JAKMIP1, CD2, CD28, CXCR6, ELOVL4, LILRB2, HTR3A, MAF, ICOS, DTHD1, TNFSF13B, CD14, IFIT1, PMCH, SLC27A2, FCHO2, GZMM, TIGIT, ARHGAP18, NPY1R, MS4A7, DDX11, IGSF6, IPCEF1, ST8SIA1, ASCL1, CD3D, GBP4, TSPAN5, GZMA, PRKCQ, BEX2, RGL4
